Paper: PMC4403045
Gene lists read by software from the paper's tables and supplementary files (Rummagene). Names were converted to human gene symbols, whatever the organism studied; row order is not kept.

Column: emmm0007-0438.pdf-2-HDAC1
Genes (5): HDAC2, HDAC3, HDAC4, HDAC5, HDAC6

Column: emmm0007-0438-sd1.pdf-0-RAD50
Caption: CY and Cpd A also induced significant accumulation of acetylated histone H3 (Fig2B and **Supplementary Fig S1**)  Supplementary Figures and Tables
Genes (7): RAD51, RAD51B, RAD51C, RAD51D, RAD52, RAD54L, RAD54L2

Column: emmm0007-0438-sd1.pdf-0-GMPS
Caption: CY and Cpd A also induced significant accumulation of acetylated histone H3 (Fig2B and **Supplementary Fig S1**)  Supplementary Figures and Tables
Genes (9): KAT5, KAT6B, MSL1, MUS81, PARP1, PCNA, RRM1, RRM2, TYMS
